Paper: PMC10110719
Source: Rummagene, which extracts columns of genes from supplementary tables. Genes are given as human symbols even where the study used another organism, and not in the table's order.

Column: 13577_2023_882_MOESM2_ESM.xlsx-UCR4-UCR4
Caption: Supplementary file3 (XLSX 32 KB)
Genes (83): SRSF10, RPS3A, H3C8, ANGPTL4, MYL12B, S100A8, COXFA4L3, H4C3, CTSC, H1-2, SAA2, TPX2, CENPF, IFIT1, UPP1, NPM1, ISG20, CNFN, TSPAN1, ATF3, H1-4, ARL6IP1, MDM2, EIF4E, CKS2, ATF4, H1-3, PMAIP1, RPS6, PHLDA1, AMIGO2, ISG15, KRT5, GADD45A, SAA1, ZC3HAV1, CXCL8, CST6, UBE2S, H2AC20, PHLDA2, IFIT2, OASL, LCN2, AREG, TENM2, KRT19, GADD45B, PI3, CCL20, CCL5, RPL31, CEBPD, H1-5, ITGA6, TOP2A, H2AC12, H1-1, S100A7, SLC16A3, F3, APOE, RPL7, FAT1, KPNA2, CLDN7, ID1, DDIT3, RPS4X, MCM5, MKI67, HERC5, ATP5F1C, S100A9, RPL6, IFIT3, PPP1R15A, UBE2C, LTB, AURKA, PRDX1, CDK1, GTSE1

Column: 13577_2023_882_MOESM2_ESM.xlsx-UCS19-UCS19
Caption: Supplementary file3 (XLSX 32 KB)
Genes (70): APOL1, H1-5, S100A9, RHOV, KRT17, EFNB2, H4C3, PITX1, SLPI, SERPINB4, H1-2, S100A8, CKS2, SERPINB13, PTTG1, GNAS, PRP4K, CCNB1, F3, H2AC6, LY6D, TOP2A, SERPINE1, COL7A1, ARGLU1, H1-3, S100A7, UCHL1, G0S2, CDC20, LAMC2, ITGA3, PI3, H1-4, RPL21, ASPM, THBS1, AQP3, GRN, TGFBI, H2AC20, H1-0, KIF4A, ARL6IP1, MRPL1, MKI67, UBE2S, CCNB2, TPT1, FABP5, SERPINB1, CDKN3, CENPE, POMP, SLC2A1, NDRG1, MDM2, TPX2, SPART, UBE2C, BIRC5, PTHLH, RHCG, CENPF, LAMB3, SLC38A2, H3C8, ITGB1, KRT16, SERPINB3
